Paper: PMC12305530
Source: Rummagene, which extracts columns of genes from supplementary tables. Genes are given as human symbols even where the study used another organism, and not in the table's order.

Column: AMS-21-3-163530.nxml-Table_II-Gene_name
Genes (5): GATA3, CDCA5, GAPDH, GALNT6, H2BC12
